Paper: PMC6770985
Gene lists read by software from the paper's tables and supplementary files (Rummagene). Names were converted to human gene symbols, whatever the organism studied; row order is not kept.

Column: genes-10-00711.nxml--Genetic_Symbol
Caption: during the examination process, for the metallothioneins in the patients tested are shown in **Table 2**  Results table, with significant values, using Transcriptome Analysis Console Software 4.0 (ThermoFisher Scientific, Waltham, MA, USA) and 4.0.1MT1EMT1HMT1XMT1AMT1B; MT1CMT1LMT2AMT1MMT1G
Genes (7): MT1A MT1E MT1G MT1H MT1M MT1X MT2A
